Paper: PMC11665315
Source: Rummagene, which extracts columns of genes from supplementary tables. Genes are given as human symbols even where the study used another organism, and not in the table's order.

Column: mmc1.pdf-7-RPL31
Genes (22): ACTA2, C11orf96, CPM, DCN, DES, EPB41L2, HSP90B1, HSPA5, IGFBP5, MGP, MICOS10, OVGP1, PGR, PKHD1L1, PTGDS, RPL27A, SERPINA3, SFRP4, SPARCL1, TAGLN, TPM2, USP53

Column: mmc6.xlsx-Sheet1-Table_S11
Genes (1225): A2M, ABCG2, ABHD17A, ABI2, ABI3BP, ABL2, ABRACL, ACE, ACKR1, ACTA2, ACTB, ACTN1, ACTN4, ACTR2, ACVRL1, ADAM10, ADAMTS1, ADAMTS4, ADAMTS7, ADARB1, ADCY1, ADCY4, ADD3, ADGRF5, ADGRL2, ADGRL4, ADIRF, ADM, AFAP1L1, AGRN, AHNAK, AKAP12, AKAP13, AKIP1, AKR1C3, ALDH2, ALDOA, ALPL, AMD1, ANAPC11, ANGPT2, ANGPTL2, ANKRD11, ANKRD28, ANP32A, ANP32B, ANXA1, ANXA2, ANXA4, AP1S2, AP2M1, AP2S1, APBB2, APCDD1, APLN, APLNR, APLP2, APOD, APOL3, APOLD1, APP, ARHGAP18, ARHGAP29, ARHGAP5, ARHGDIB, ARHGEF12, ARHGEF15, ARHGEF7, ARID1B, ARID5A, ARID5B, ARL2, ARL4A, ARL6IP1, ARPC2, ARPC3, ARPC5, ASAP2, ASS1, ATF3, ATOSA, ATOX1, ATP11A, ATP13A2, ATP1B3, ATP2A2, ATP5F1B, ATP5F1C, ATP5F1D, ATP5F1E, ATP5IF1, ATP5MC2, ATP5MC3, ATP5ME, ATP5MF, ATP5MG, ATP5MK, ATP5PD, ATP5PF, ATP6AP1, ATP6V0B, ATP6V0C, ATP6V0E1, ATRX, BACE2, BAG3, BAX, BCAM, BCL3, BCL6B, BCL7C, BEX3, BGN, BHLHE40, BMPR2, BRI3, BSG, BTBD3, BTF3, BTG2, BTNL9, BZW1, C11orf96, C1orf21, C1orf54, C2CD4B, CA2, CALCOCO2, CALCRL, CALD1, CALM1, CALM2, CALR, CALU, CANX, CAP1, CARD8, CARHSP1, CAST, CAV1, CAVIN2, CAVIN3, CBX3, CCDC47, CCDC59, CCDC69, CCDC80, CCDC85B, CCL14, CCL2, CCN1, CCN2, CCND1, CCNL1, CCT4, CD276, CD34, CD55, CD59, CD63, CD74, CD81, CD9, CD93, CD99, CDH13, CDH5, CDK2AP1, CDK2AP2, CDKN1A, CDS2, CDV3, CEBPB, CEBPD, CEBPZ, CELF1, CERK, CFAP298, CFAP36, CFAP97, CFI, CFL1, CFLAR, CHD3, CHMP4B, CHST1, CHST12, CHST15, CIAO2B, CIRBP, CITED4, CKLF, CLEC11A, CLEC14A, CLEC2B, CLIC1, CLIC4, CLSTN1, CLTC, CLU, CMTM8, CNBP, CNKSR3, CNN3, CNPY2, COL15A1, COL18A1, COL1A1, COL4A1, COL4A2, COL6A2, COLGALT1, COMMD2, COMMD6, COPE, COX16, COX5A, COX5B, CPM, CPNE2, CPNE3, CPPED1, CPVL, CRACR2B, CREB3L2, CRIP1, CRIP2, CSRNP1, CSRP2, CST3, CSTB, CTHRC1, CTNNA1, CTNNB1, CTNNBIP1, CTNND1, CTSA, CTSB, CTSC, CTSD, CTSH, CTTN, CX3CL1, CXCL2, CXCR4, CYB5A, CYBA, CYBRD1, CYCS, CYSTM1, CYYR1, DAB2, DACH1, DAD1, DAPK3, DARS1, DBI, DCHS1, DDI2, DDIT3, DDX18, DDX21, DDX3X, DEK, DENND11, DENND3, DGKD, DGKE, DGKH, DGKZ, DIAPH2, DIPK1B, DIPK2B, DLL4, DNAJA1, DNAJB1, DNAJB4, DNTTIP2, DOC2B, DOCK4, DOCK6, DOCK9, DPYSL3, DSP, DST, DTNBP1, DUSP1, DUSP23, DUSP5, DUSP6, DYNC1H1, DYNLL1, DYNLT1, DYSF, ECE1, EDN1, EDNRB, EEA1, EEF1A1, EEF1B2, EEF1G, EFCAB14, EFEMP1, EFEMP2, EFNA1, EFNB1, EFNB2, EGR1, EGR3, EHD4, EI24, EIF1, EIF2A, EIF3D, EIF3E, EIF3H, EIF4A1, EIF4A2, EIF4B, EIF4EBP1, EIF4G2, ELF1, ELN, ELOB, ELOC, EMC10, EML1, EMP1, ENAH, ENG, ENPP2, ENSA, ENTPD1, EOGT, EPAS1, EPB41L2, EPHX1, ERBIN, ERO1A, ESAM, ESD, ESM1, ETS1, ETS2, EVA1B, EVA1C, EXOC3L1, EXOC3L2, EXT1, F2R, F2RL3, F8, FABP5, FAM107A, FAM110D, FAM167B, FAM174C, FAM219A, FAM43A, FAU, FBL, FBXW5, FCN3, FDPS, FHL1, FHOD1, FILIP1, FILIP1L, FJX1, FKBP10, FKBP1A, FKBP2, FKBP5, FKBP9, FLNA, FLT1, FMNL3, FN1, FNDC3B, FOLH1, FOS, FOSB, FOSL1, FOXC1, FOXP1, FRMD4A, FRMD8, FRY, FRYL, FSCN1, FSTL1, FTH1, FTL, FXYD6, FYN, FZD4, GABARAP, GADD45B, GALNT18, GASK1B, GCLM, GIT2, GJA1, GJA4, GLCE, GLG1, GLUL, GMFG, GNAI1, GNAI2, GNAS, GNB1, GNG10, GNG12, GNG2, GOLIM4, GOSR2, GPIHBP1, GPM6A, GPR4, GPX1, GPX4, GPX8, GRAMD1A, GRAP, GRB10, GRK5, GRN, GRPEL2, GSN, GSTK1, GSTO1, GTF2I, H2AJ, H2AX, H3-3A, H3-3B, H4C3, HACD3, HAPLN3, HBEGF, HCLS1, HDAC5, HDAC7, HECW2, HEG1, HERC1, HERC2, HES4, HEY1, HIP1R, HIPK2, HIPK3, HLA-A, HLA-B, HLA-C, HLA-DMA, HLA-DPA1, HLA-DPB1, HLA-DQA1, HLA-DQB1, HLA-DRA, HLA-DRB1, HLA-E, HLX, HMGB2, HMGN3, HMOX2, HNRNPA1, HNRNPAB, HNRNPF, HOMER3, HOXD9, HRAS, HS6ST1, HSD17B11, HSD17B12, HSP90AA1, HSP90AB1, HSP90B1, HSPA1A, HSPA1B, HSPA8, HSPB1, HSPD1, HSPE1, HSPG2, HSPH1, HTRA1, HYAL2, ICAM1, ICAM2, ID2, IDH2, IER3, IFI27, IFI6, IFITM1, IFITM2, IFITM3, IGF2R, IGFBP2, IGFBP3, IGFBP4, IGFBP5, IGFBP7, IL1R1, IL32, IL33, IL3RA, IL6, IL6ST, IMPDH2, INPP1, INSIG1, INSR, IQGAP2, IRAK3, IRF1, ISG15, ITGA1, ITGA2, ITGA5, ITGA6, ITGA8, ITGB1, ITGB4, ITGB5, ITPKB, ITPKC, ITPR1, ITPRIPL2, IVNS1ABP, JAG2, JAK1, JAM2, JAM3, JCAD, JUN, JUNB, JUND, JUP, KCNC4, KCNE3, KCNJ2, KCNN3, KCTD12, KDELR2, KDM6B, KDR, KITLG, KLF10, KLF2, KLF4, KLF6, KLHL24, KLHL5, KNOP1, KRT18, KRTCAP2, LAMA4, LAMB1, LAMC1, LAPTM4B, LBH, LDHA, LDHB, LDLR, LEPR, LEPROTL1, LGALS1, LGALS3, LHFPL6, LIFR, LIMA1, LITAF, LMBR1, LMCD1, LMNA, LMO2, LOXL2, LPAR6, LRATD1, LRP6, LRRC32, LRRC8A, LRRC8C, LRRFIP1, LTBP4, LTC4S, LUZP1, LXN, LY6E, LY96, LYRM1, LYST, LYVE1, MACF1, MACROH2A1, MAF, MAFF, MAGED2, MAGI1, MAN1A1, MANF, MAP1B, MAP1S, MAP2K1, MAP3K8, MAP4K4, MAP7D1, MAPRE2, MARCKSL1, MAST4, MAT2A, MBNL2, MCAM, MCF2L, MCL1, MCRIP1, MCTP1, MCUB, MDFIC, MDK, MECOM, MED24, MEF2C, MEIS2, METRN, METRNL, METTL9, MGAT4B, MGLL, MGMT, MGP, MGST2, MGST3, MICOS10, MICOS13, MIDEAS, MIF, MLEC, MLF1, MLXIP, MMP14, MMP15, MMP2, MMRN1, MMRN2, MPRIP, MPZL1, MPZL2, MRC1, MRPL17, MRPS24, MSN, MT-ATP6, MT-ATP8, MT-CO1, MT-CO2, MT-CO3, MT-CYB, MT-ND1, MT-ND2, MT-ND3, MT-ND4, MT-ND5, MT-ND6, MT1E, MT1M, MT1X, MT2A, MTDH, MTSS1, MXD4, MYADM, MYC, MYDGF, MYL6, MYO10, MYO1B, MYO1D, MYO1E, MYO6, MYO9B, NAA38, NACA, NAMPT, NAV1, NBDY, NBL1, NCKAP1, NCOA7, NDRG1, NDST1, NDUFA12, NECAP2, NECTIN2, NES, NET1, NETO2, NFATC2, NFE2L2, NFIA, NFIL3, NFIX, NFKBIA, NFKBIZ, NGRN, NHERF2, NIBAN1, NIBAN2, NID1, NID2, NIFK, NIP7, NME2, NNMT, NOLC1, NOP16, NOP53, NOP58, NOTCH1, NOTCH4, NOVA2, NPC2, NPM1, NQO1, NR2F1, NR2F2, NR4A1, NR4A2, NR5A2, NREP, NRN1, NRP1, NRP2, NSA2, NSD3, NUCKS1, NUCLEOLIN, NUDT5, NUMB, NUPR1, NXT1, OAS2, OAZ2, OLFM1, ORAI2, OSBPL10, P3H1, P3H4, P4HB, PA2G4, PABPN1, PACSIN2, PALD1, PALM, PALM2AKAP2, PALMD, PARP14, PCBD1, PCBP2, PCDH12, PCDH17, PCSK7, PDGFB, PDGFD, PDIA3, PDIA4, PDIA6, PDK4, PDLIM1, PDLIM3, PDLIM4, PEBP1, PECAM1, PELI1, PER2, PERP, PFDN5, PFN1, PGAM1, PGAP6, PGF, PGLS, PGM2L1, PGM5, PHC2, PHKB, PHLDA1, PHLDB1, PIAS2, PIM1, PINK1, PKD2, PKN1, PLAAT3, PLAC9, PLAT, PLCB1, PLCB4, PLEKHA1, PLEKHO1, PLK2, PLOD1, PLPP1, PLPP3, PLSCR1, PLSCR4, PLVAP, PLXDC2, PLXNA2, PLXND1, PMEPA1, PMP22, PNP, PNPLA2, PNRC1, PODXL, POLE4, POLR2J3, POMP, PON2, POSTN, PPDPF, PPFIBP1, PPIB, PPM1F, PPP1CA, PPP1R15A, PPP1R2, PRDM1, PRELID1, PREX1, PREX2, PRMT1, PRMT2, PROCR, PRRC2B, PRSS23, PRXL2A, PRXL2C, PSMA4, PSMA6, PSMA7, PSMB5, PSMC1, PSMD1, PSMD2, PSMD7, PSMD8, PSME1, PTK2, PTMS, PTP4A3, PTPN4, PTPRE, PTPRG, PTPRK, PXDC1, PXDN, QPCT, RAB11A, RAB13, RAB2A, RABAC1, RAC1, RACK1, RAI14, RALA, RALGAPA2, RALGDS, RAMP2, RAPGEF1, RAPGEF2, RAPGEF4, RAPGEF5, RARG, RASAL2, RASGRF2, RASGRP3, RASSF2, RBIS, RBM6, RBP1, RBP7, RCAN1, RCC2, RCN3, RDX, RESF1, REST, REX1BD, RFLNB, RFXANK, RGCC, RGL1, RGS12, RGS16, RGS3, RHOB, RHOC, RHOU, RNASE1, RNASEK, RND1, RND3, RNF145, RNF19A, RNF213, RNF7, RO60, ROBO1, ROBO4, RPF2, RPL10, RPL10A, RPL11, RPL12, RPL13, RPL13A, RPL14, RPL17, RPL18, RPL18A, RPL19, RPL21, RPL22, RPL23, RPL23A, RPL24, RPL26, RPL27, RPL29, RPL3, RPL30, RPL31, RPL32, RPL34, RPL35, RPL35A, RPL36, RPL36A, RPL37, RPL37A, RPL38, RPL39, RPL4, RPL41, RPL5, RPL6, RPL7, RPL7A, RPL8, RPL9, RPLP0, RPLP2, RPN2, RPS10, RPS12, RPS13, RPS14, RPS15, RPS15A, RPS16, RPS17, RPS18, RPS19, RPS19BP1, RPS2, RPS20, RPS21, RPS23, RPS24, RPS25, RPS26, RPS27, RPS27A, RPS27L, RPS28, RPS29, RPS3, RPS3A, RPS4X, RPS5, RPS6, RPS6KA2, RPS7, RPS8, RPS9, RPSA, RRAGA, RSL1D1, RSL24D1, S100A10, S100A11, S100A16, S100A6, SAT1, SBDS, SCARB1, SCARF1, SCIN, SDCBP, SDF2L1, SDF4, SDHD, SEC14L1, SEC24D, SEC61A1, SEC61B, SELE, SELENOP, SELP, SEMA3F, SEMA6A, SEMA6B, SEPTIN10, SEPTIN2, SEPTIN7, SERBP1, SERF2, SERPINB1, SERPINE1, SERPING1, SERPINH1, SERTAD1, SESN3, SETD5, SH2B3, SH3BGRL2, SH3GLB1, SH3PXD2A, SHANK3, SHISA5, SHROOM4, SIPA1, SIPA1L2, SIRAL2, SLC12A2, SLC16A3, SLC25A25, SLC26A2, SLC39A10, SLC39A7, SLC39A8, SLC44A2, SLC4A7, SLC7A11, SLFN5, SLPI, SMARCA4, SMTN, SNCG, SNRK, SNRPF, SNTB2, SNX2, SNX3, SOCS2, SOCS3, SOD2, SORBS2, SOS1, SOX17, SOX4, SPARC, SPARCL1, SPG7, SPHK1, SPP1, SPRY4, SPSB1, SRSF3, SRSF5, SRSF7, SSR4, ST13, ST8SIA4, STAB1, STC1, STC2, STK10, STMP1, STOM, STT3B, STX11, SURF4, SVIL, SYNE1, SYNGR2, SYNPO, TACC1, TAF7, TAGLN, TAMALIN, TAOK2, TAX1BP3, TBC1D1, TBC1D2B, TBCD, TCEAL8, TCF4, TCF7L1, TCIM, TESC, TFF3, TFPI, TGFB1, TGFBR3, TGOLN2, THBD, THBS1, THY1, TIE1, TIFA, TIMM8B, TIMP1, TINAGL1, TIPARP, TIPE1, TLE5, TM4SF1, TM4SF18, TMCC3, TMED9, TMEM132A, TMEM150C, TMEM181, TMEM184B, TMEM204, TMEM233, TMEM255B, TMEM35B, TMEM37, TMEM50A, TMEM70, TMSB4X, TMT1A, TNFAIP3, TNFRSF12A, TNFRSF1A, TNFRSF4, TNPO1, TNS1, TNS3, TNXB, TOMM5, TOMM6, TOMM7, TP53I11, TPBG, TPD52L1, TPI1, TPM2, TPM4, TPST2, TPT1, TRAPPC5, TRIB1, TRIM2, TRPV2, TSC22D2, TSHZ2, TSPAN13, TSPAN14, TSPAN15, TSPAN18, TUBA1B, TUBB4B, TUBB6, TXN, TXNIP, TXNL1, TXNRD1, UACA, UAP1, UBALD2, UBC, UBE2J1, UBE2V1, UBR4, UGCG, UGP2, UNC5B, UPP1, UXS1, UXT, VAMP5, VASH1, VASP, VCP, VEGFC, VGLL4, VMP1, VOPP1, VSIR, VWA1, VWF, WARS1, WDFY1, WDR1, WDR43, WFDC2, WIPI1, WTAP, WWC3, XAF1, XBP1, YBX1, YBX3, YIPF3, YPEL2, YWHAB, YWHAH, YWHAQ, ZEB1, ZFAND1, ZFP36, ZFP36L2, ZNF385D, ZNF428, ZNF532, ZNF618
